Paper: PMC10964038
Source: Rummagene, which extracts columns of genes from supplementary tables. Genes are given as human symbols even where the study used another organism, and not in the table's order.

Column: CNS-30-e14680-s001.xlsx-PLS1--PLS1_gene_names
Genes (768): TXLNB, ICAM5, THRA, NADK2, RNF150, SORBS2, RS1, LUZP2, LMO3, MGST1, PDE1A, TRAPPC6A, GYPE, TIPE3, ADCYAP1R1, CACNG3, B3GALNT1, LDHD, WDR54, LRRC61, ACTR10, WDFY4, WWC1, LYPD1, ATOH7, EEIG2, TRPC4, ITGB8, TNFRSF11A, PRMT6, PLAC9, SCD5, GABRA3, SEMA4F, CYP26A1, ADM5, SLC16A2, KCNMB4, SLIT1, CKS1B, WFS1, CNGB1, PTPRA, FADS3, PKIA, MT1G, CBFB, IL10RA, CACNG1, CPE, MCUB, FAM110C, ZNF436, CADM1, TMEFF2, GNPTAB, SSTR2, KLHL13, GTF2H5, CYB5R1, NKAIN2, CFAP90, HEBP1, SLC26A4, PRAF2, RFC3, KLF8, ADRA1B, PLAAT1, KCNMB2, SEMA4A, TGFBI, NOVA2, FXYD6, CTSO, ID4, RPL12, BCAN, LRRC3B, DDA1, SLC1A4, PYCR3, LARGE1, SLC17A8, NDUFAF8, ANKRD50, JUN, ACTR3B, FAM171B, RAP1B, GMFB, CCNH, PPM1M, NOL4, YWHAZ, RHBDD2, HPCAL4, RNF7, LTBP4, MARCKS, CFAP251, PACS1, SFMBT2, NTNG2, ADCY2, BRMS1L, ABLIM3, CRHBP, SNTG2, SNRNP27, DLL3, NUDT10, CCNA1, ZMAT1, LRRN2, ALKAL2, NUMBL, TMEM47, EDNRB, CPNE7, RRAS2, SULF2, IL1B, GABRB3, CPNE6, BCKDK, SLC30A10, BATF3, AQP4, TSPAN14, PPM1N, H2BC12, RASL10A, GARIN1B, PPDPF, GNG2, OTUB2, ZDHHC12, ATOX1, TBC1D26, RIOX2, TMEM68, TM2D3, DNAJC12, MAPK1, CDH10, NTSR1, SLIT3, HPGD, DCLK2, GRP, TFPT, SH3RF1, KCTD4, CRMP1, TMTC1, DPYSL3, ZNF727, ARHGAP12, RAPGEF4, TBC1D24, NIBAN2, PNCK, HRH1, SMARCD3, C19orf12, HES5, EFNB3, STK25, LSM4, MAOB, ARPC5, NUPR1, KCNK2, MMD, NCAM2, GGCT, ARHGDIA, DNAJA4, SPATC1L, SP5, DDAH2, NDUFC2, GNG10, GPM6B, GHR, RAPH1, MAN1A1, WNT4, MED16, GPRIN2, PRKCG, MESP1, TMEM158, GSKIP, PTER, TINCR, DIRAS3, PTPRF, DYDC2, ACVR2A, FARP1, CDKN2D, HMGCR, NUS1, DUSP18, DYRK3, CCDC85C, DEAF1, STUM, AMZ1, RAB8B, JPT1, GDA, CALHM6, DYNLL1, GCNT1, SGSM2, NKAIN3, TMEM176A, GPR160, E2F5, NOPCHAP1, DCAF5, CORO1A, MYB, GXYLT2, GLT8D2, AP2A2, DNAL1, HBQ1, SYNPR, HTR2C, IMPACT, NKD2, GPR88, RIPK2, RRAGB, SYN2, CHD3, VPS37B, PDE2A, C1QL3, SPATA18, BRWD1, DSEL, KRT17, POLR2G, KCNN3, ARHGAP6, CNN3, RAN, GPD2, ASIC2, CFD, RPN2, CFAP44, SCUBE2, ACADL, RYR1, CCT5, VAT1L, TMSB10, MAGED1, CNTN1, TSPAN18, SCN7A, RAP2B, PGAP1, GPR68, CDC42, VAT1, FKBP1B, CMSS1, TIMP1, PLXNC1, RASAL1, SVOP, STK17A, MYL12B, GMIP, TRIM36, CPLX3, PRKG1, RIC8A, PTGER3, FEZF2, ATP2B4, PLB1, MAGEH1, PAFAH1B3, RASGEF1C, SQLE, GOLT1A, XYLT1, NSFL1C, LGALS2, PGRMC1, NELL2, THTPA, UCHL3, TG, SMAP1, PLPP4, VAV1, EFHC2, ZNF706, FKBP1A, RCN2, RBP4, SMIM29, ARHGAP4, BAIAP3, CETN2, ALCAM, UHMK1, SLC7A4, PLD6, ASCL2, CAP1, CDH11, RAB27B, ZNF229, CGREF1, DNAH5, ONECUT1, MRPS33, DAPL1, GNB2, PSD3, ZNRF1, C6orf52, BIRC3, B3GNT4, ACOT2, PCDH20, PCED1B, KLHDC8B, SLC26A11, SCARA5, GPC4, PALMD, PPEF1, LRRC56, PSMB1, NELFE, TCEA3, ZC3HAV1, S100Z, C1orf50, COCH, SCN9A, YPEL1, NIT2, NAGK, CENPP, CAMKV, GSG1, CMTM8, NIPSNAP3A, KLK10, SLC35F2, GABRB1, PACRG, VPS37D, HMGCS1, SGSH, DMWD, SCN3B, SHISAL1, ZCCHC12, NHLRC1, RNASEH2A, FGGY, FBXO2, IFI27L2, ROBO1, ISOC1, LIN7B, MT1F, HCST, FAM181A, A1BG, MINK1, KIRREL2, FZD1, CYP46A1, MRC1, XKR4, WDR6, LRPAP1, TOM1L1, CHMP1A, PGM2L1, GLOD4, DNAJC10, ZNRD2, MAPK8IP1, NUTF2, S100A10, CLXN, VKORC1L1, MOB1B, NBDY, ARL10, TMEM108, SSTR1, DHRS9, PCBD1, CAPG, NNAT, KCTD12, MYH15, PTCHD1, RSPH9, TNIK, CAMK2D, CEBPA, NABP1, SLA, TDRD9, SOX11, RAB40B, CDCA7, SYT17, KCNG3, MPV17L2, SCN3A, ENO1, ACSL4, LSP1, TUBB2A, YWHAH, CPAMD8, DACH2, BAIAP2, RHOC, AMIGO2, FAM117A, NAV3, PTPRR, FAM120AOS, CALM3, ME1, NKAIN4, SH3BGRL3, TNNT1, RGS14, NUDT18, IGF1, RIPOR2, METTL5, AK5, PRKCD, BABAM2, STYK1, RGMB, GMFG, CCDC112, B4GALT2, MR1, ZNF831, UFC1, CNR1, PEA15, DACT1, TMEM17, TP53I11, COG5, RAB3B, LYZL4, ARL16, ETNPPL, POLE4, C1orf52, OTULINL, SFTPD, CACNA1H, IFT25, SLC16A8, CXADR, HRAS, LYRM9, IFT22, CNTNAP3, OPHN1, LY6H, GRIA1, SOWAHA, ADIRF, CFAP68, TIMM10, SH3GLB1, SERTM1, TMEM200A, MEAK7, TAF9B, LSM3, RIIAD1, TSPAN2, MT2A, OPRM1, CYB5D2, VXN, ERC2, NOL4L, SPHKAP, HES4, HRK, C11orf97, GPR6, FZR1, RSPO4, DENND2B, IGSF22, HTR7, LOC728392, GPM6A, DIAPH3, IL13RA2, FABP3, TRIM27, FABP7, DDN, DOK1, GTF2F2, MBOAT2, CCBE1, RTBDN, PRR29, LYPLAL1, C6orf118, NANOS1, SPATA33, PRDX4, TENM1, LOXL1, MANEAL, PYCR1, ANO3, GSTM3, CABP7, UQCC6, PCSK5, TXNL4A, GNG4, PDYN, EMID1, DHDH, SARNP, RIMBP2, SLC2A12, TRAPPC2L, PLCB2, CEP83, PCDH15, WNT7B, PYDC1, CDH4, GABRA5, GPRIN1, PPP4R4, GSS, LRRC42, RAP1GAP, ENOX1, HTR1A, ARL15, MCTP1, INTU, SUMF1, ZSCAN18, PDGFRA, PRMT2, SST, FAM149A, SMAD2, LDAF1, PAX6, DTNBP1, ARMC10, MYH7, ADAMTS19, IL33, PKIB, TUSC3, PIRT, NUDT11, FIBCD1, LRP1B, PPP1R1A, ZCCHC17, WNT10B, MARCO, GNB4, NUDT14, RSU1, HEYL, SNX7, FILIP1, HES1, ATP6V1C1, COL21A1, WDR86, ECHDC3, DOK6, PSMB2, PELI1, SCGN, PSORS1C1, PCOLCE2, TMEM176B, TIMP2, GNAO1, SLC4A3, SAMD15, CARMIL3, LRRN1, ROBO2, NR4A3, TKFC, VBP1, SDK2, OSR1, NT5DC3, KCTD21, DNAH12, F12, CREM, MYL5, EXOC6, NPY, RPL39L, RYR3, FABP5, PNMT, CCN2, OPRK1, MCFD2, SAXO4, PTHLH, RILPL2, KCNG1, RAVER2, GOSR2, ANKRD6, KIF21B, KLK7, RADX, GOLM1, CHST1, DCAKD, TEKT2, TOX3, FADS2, ARFGEF3, RAB36, FOLR2, GRIN3A, GALNT14, KLHL1, SUSD1, CYRIA, AKAP14, TMEM263, RTN4RL2, CFAP276, RGS22, ASTN1, SCPEP1, AKIRIN2, FBXO15, IDS, CHID1, CDH9, CPT1C, GGTA1, NFIB, PDGFC, GRIK2, UBE2S, IGFBP5, SLN, ADIPOR1, PRPH2, CNIH2, SEMA3D, STOML1, FKBP14, PRSS35, HACD4, CABCOCO1, OST4, SKAP2, RPA2, MDGA1, DAP, DNAH14, CCDC90B, IL34, STK32C, SIL1, GLUD1, GLRA2, TXN, CHCHD6, COG1, VWA5A, TENM3, BSPRY, CD63, IL17RD, PCDH17, AP3S1, PLXDC2, ZNF226, VEZT, PID1, GABRA2, PYGL, ADRA2C, LYVE1, CRIP2, RSPO3, CASK, SOX5, NEURL1B, CD24, TUBB, SEZ6L, SUMO3, LRRC36, MYADM, ATXN10, MAPK3, AGAP2, GLRA3, B9D1, NECAB2, SNCA, ZCCHC18, SHF, TSEN34, PTGER4, ELL3, LMO1, MCUR1, CTXN1, CIB2, BCR, KCNH7, DNAH2, PPHLN1, SMAD3, HNRNPC, FCGBP, PNMA8A, PEG10, LIX1, DOC2B, TLL1, GRID2, B3GALT6, PRR5, RRP7A, FNBP1L, BORCS7, MMAB

Column: CNS-30-e14680-s001.xlsx-PLS1-PLS1_gene_names
Genes (1209): INA, DOT1L, ITPK1, FBXL12, EFCAB7, PECR, EGR1, VAMP1, SLC9A5, RET, ST8SIA1, ADM, RPS6KB1, COX7A1, INPP5A, SYNE4, SLCO4A1, STK26, ARL3, UIMC1, HERC6, TRIM54, HCN1, DHX33, GABRG2, NFKBIA, RASGRP2, ADPRHL1, WFDC2, ANKZF1, GPR108, CAD, ZNF629, KCNC1, UBP1, MGA, ITM2A, ZMYND8, CLGN, BICRAL, PLCB1, MRRF, TRIM37, BCL6B, CCL27, ANKRD34C, CBX7, SRA1, PCNX2, PER1, MYC, IGFBP2, ZNF165, DGCR8, ZNF791, SEMA4C, IER5, ITGA2B, SETD6, SLC20A1, ZNF385A, OSBP2, PLEKHM1, SH3BGRL, SLC45A4, LRR1, SAT2, EFNA5, RPP25, KHDC4, SPTBN4, PPP1R3E, CACNG2, PFAS, FGD5, LRRC38, INTS8, SLC25A32, HSD11B1, CD99L2, LMTK2, NAGPA, ELMO3, TAP1, SLC25A12, MCF2, TGM1, SLITRK3, CFL2, NR3C1, C6orf47, POU2F2, MYO19, PTX3, MTUS2, BHLHE41, MYH7B, CHRNA2, PRDM2, CCDC57, TMEM81, TMCC2, STAC2, PLPP7, CCDC146, ZFHX2, KCNH4, IFT54, NOSTRIN, KCNA1, ZNF142, PLEKHA6, SLC38A1, ZBTB5, BTBD8, KDF1, UPP1, MRPS31, NCK2, ANKS3, PANX2, CCNI, EIF5A2, USP13, TTC39C, CNTNAP1, KCNA2, IKBKB, CDON, YPEL4, LRRC49, CLEC2L, SLC35A4, CAPS2, RANBP17, FMN1, STXBP5L, PIM3, TDRD1, MX1, BLMH, ARAP3, ZNF655, PLA2R1, MAP3K9, IER2, RAD52, FES, MAML1, ENTPD4, TSPAN9, RADIL, ARHGEF18, RCC2, PIAS2, FKBP4, JAM2, HECW1, ZNF783, PDP2, TFB2M, MRPS30, APBA2, ZBTB34, ITFG2, THAP10, MCRS1, POU3F2, ASB13, JRK, C4orf33, SEPHS1, POLD3, MRGPRF, DVL2, FAM110A, NOP53, MRPL58, ARHGAP9, ARSG, MTCL1, STARD9, ACSL6, BMS1, DND1, IL1RAP, MTRF1L, OSBPL5, TIGD3, ATP2B3, ARHGEF17, PIF1, GNB3, ATPAF2, NAP1L2, PMEPA1, TSHZ1, DCBLD2, RSPO2, ECM1, CDH7, TCHH, PLEKHO1, ZNF362, SESN2, NRN1, ZFYVE28, SCN8A, TGFBRAP1, ETS2, PPIL2, PTGR3, SLC25A36, B4GALT6, SYN3, CIT, DSCC1, ERICH5, BTN3A3, WDR19, CHML, WDR90, NFIL3, POLDIP2, TPRKB, NOTCH4, AHI1, MCF2L2, FOCAD, STPG1, CHRD, SLC24A2, CLCN2, FGF9, KAT8, BRINP1, TMEM127, ZNF830, TEPSIN, ZNF3, MFAP3, GAS6, UBAP1, ZNF365, ZMAT4, PPL, MYOZ3, TUBD1, SF3B1, NELFA, HIVEP2, OSBPL1A, HARS1, OBSL1, LONP1, MOB2, PTH1R, MYBBP1A, ZFYVE27, PLEKHM2, PLAT, MTIF2, CRYGS, NCOA3, ADO, TNIP1, ABCG4, NFYC, PIDD1, TTC39B, STAU2, RNF44, PARD6B, LAPTM4B, ATP1B3, ZSCAN31, WIPI1, ICA1, GSK3B, GPR161, FAM78A, FBXO46, KIAA1614, AP1S2, BIN3, RNF168, TNNC2, ANKS1A, SEC14L1, COL6A1, PDP1, PHC2, TICAM1, TTI2, AVPI1, CAMKK2, CEACAM19, LYNX1, DESI2, MCF2L, RAB11FIP3, ZNF502, OR2L13, ZFYVE9, ANKH, SLC39A8, DAZAP1, INTS9, SLC38A2, FBXO31, KCNS2, EPN3, SERTAD4, RARB, NAPEPLD, RPUSD2, SOX17, MRPL48, MYBPHL, SDHAF2, ERRFI1, STAT4, ARHGAP26, PREP, PKD2, AMMECR1, SEMA6D, CCNO, KBTBD11, SLC6A1, TMEM170B, CPNE9, TMEM268, L2HGDH, GEMIN7, CCDC25, ITIH5, KYAT1, HTR1F, UNC79, EMILIN3, ALX3, LRRC75A, ANO5, CISD2, KLHL24, NSMAF, ACSL3, AFAP1L1, MICU2, USP45, FASTKD1, BCAT1, DNAJC21, GTF3C3, TNFRSF25, CYRIB, HSPB6, IGIP, RAI1, STRADA, MBD3, TBCE, SEC14L5, CERK, NR1D2, POMT2, ZNF567, GRIP2, KDM4C, POU6F1, ANKRD24, ITPKC, DCLRE1A, RERGL, SNRNP35, ZFYVE19, STRBP, RBMS1, IDE, PCSK1, CKB, ZBTB11, MAP9, ATAD2, PNISR, PPP1R16B, ZBTB7A, INSM2, TLE2, CAMK2G, HMBS, SCN1B, PEPD, FGF18, BAK1, RSRC1, LGI3, SDHA, MARF1, FOSL2, STAR, EIF4A2, C6orf136, GCC2, UBAC1, BUD13, CELSR3, ZDHHC2, CAMTA1, FAM216A, SV2C, LIN9, EYA4, ESRRA, OSBPL6, LRPPRC, DYNLT5, SPART, NET1, PPARD, OVGP1, NOS2, SLC12A5, LRCH1, RIMKLA, TMTC4, COG2, ATOSA, MID2, ZCCHC8, PHLDB2, ZNF777, THEM6, F8A1, RAB11FIP5, SNAP25, PNLDC1, SCAMP5, PGBD4, UBN1, MUC20, SLC47A1, METTL24, NFIX, INPP5E, FOXN3, ESRRG, ZNF250, TRPM3, SSH3, ZYX, ZBTB16, SCRT1, CAVIN4, FGF13, PHF8, PLEKHF1, SLC38A9, DDX3Y, RAPGEF6, ARK2N, CS, NGEF, DCUN1D2, ANKRD9, PGP, DTX3, SOAT1, PRIM1, DTWD2, RASSF4, TPCN1, KLHL21, SYT12, CHAF1A, SPSB3, DLGAP2, EPHB6, TRIP4, ABLIM2, NREP, DEPDC5, JDP2, ATP4A, IPO5, DCP1A, FOXRED1, KNDC1, ESAM, MED11, AOPEP, TSLIG1, CDADC1, MAFB, FLYWCH1, ZNF385B, LRRC4, GIGYF1, LRRFIP1, PHKA2, REPS1, CLIP4, NAALAD2, OPN3, MOCS1, TANGO2, RNF113A, CCDC186, PLEKHH3, TRIM26, RORB, ABCC8, ACTR1B, IQCE, ZNF76, RFX5, LEAP2, NEXN, KCNK12, CD274, ELMOD3, LCA5, LRRK2, C1RL, FGR, DCPH1, UCP3, PLCD4, F7, ARL6IP5, RSKR, PCP4L1, C3orf18, GSAP, FBXO32, ZBTB21, CA7, AR, SRARP, OSGEPL1, MLLT10, FIZ1, TBC1D19, RFPL1, NR3C2, TRERF1, SBNO1, CA13, FANCC, ATP8B2, SLC25A5, HES6, FAM20A, IFFO1, SLC39A13, USP6NL, SLC15A4, MAP1LC3B, ZC3H10, COL7A1, GSDMB, SOHLH1, TDRD3, BRPF1, SLC39A14, PPTC7, CCNB1IP1, KLHL20, NEFH, PILRA, BAZ1B, CAPN15, KLF12, PPFIA4, SLC16A6, PRC1, BACH2, FBXL15, HYLS1, ELAVL4, ULK3, PLXDC1, TMEM25, IGSF9B, NFKB1, PLXNA2, LMLN, NR1D1, GLCCI1, ATP2B2, GFRA2, WDR4, CEMIP, PPARGC1A, ST3GAL3, RNF220, ADAMTS13, SUSD5, CASP3, PHYH, USPL1, TRAK2, MBNL2, GPR146, KCNB1, PLEKHG1, MIOS, APOL2, KCNJ14, ZSCAN9, TRIM35, AIFM1, SLC22A5, TAF1C, NOXO1, ZNF333, DHX8, IL6R, DPH3, STX6, SNTG1, MSRB3, GHDC, RNF208, RELT, TMEM132E, METAP2, DOK3, NCOR2, CDC25B, TRPC3, EIF4E1B, TMEM14C, HAGHL, CEP192, P3H3, ZNF133, RBM41, SCX, RASIP1, PRSS16, MLLT6, MAT2B, VAPA, ASAP2, YOD1, HSPBAP1, STK36, HTR5A, PDIA5, GZF1, CYB5R4, ANKS6, PLEKHA1, ATP10A, ITPR1, MATK, SEC16A, ZNF786, HRC, NUAK1, CMYA5, PDE4A, TWNK, TMEM204, RTN2, ROCK2, NUDT22, TMEM109, RESF1, SPHK2, METTL25B, STARD5, PASK, FRAT2, NOP2, RGL2, SAP30L, ZSWIM4, CHGA, ATF4, CYP2E1, ZBTB4, DPP8, TMEM145, ARHGEF11, TCF7L2, TAPBP, CACNA2D2, PPARGC1B, ANXA6, EEF2K, ANK3, RANBP2, PARP3, EMB, NUDT5, FHIP2B, GPLD1, FBN1, SCN1A, CDR2L, PIP5K1C, FOSB, ZNF487, ZNF273, PCGF1, RHBDL3, NDRG3, MTAP, EZH2, EHD2, KCNJ11, RNF157, FCRLB, PIM1, IFFO2, REEP6, BHLHE40, CCDC177, SLC25A41, ARC, ADCY9, ARHGEF10L, ANKRD29, EPB41, PRRT3, FZD4, NKX1-2, ZNF641, TMEM255B, GLIS1, OXA1L, CARD9, KIF9, SDSL, SNX12, TMEM223, ZNF25, TBC1D1, RAD54B, SPNS2, UBE2O, FAM81A, XYLT2, NAAA, ATP1B1, DNAJC5G, SERPINB9, CPEB3, OXNAD1, TBC1D16, LY6D, MIMS2, SZT2, TIAM2, UPF3A, SRPK1, ASPNAT, SRXN1, SNCB, PARD6G, ABCF2, AFTPH, ST3GAL6, NCDN, NTN4, HEXIM1, CUX2, SPAG5, CUL3, GLS2, ALDH1A3, MKNK2, SMARCD2, YY1AP1, TMEM132C, ACAN, RPH3A, DUS1L, LTB, PNKD, CACNG7, RCN3, PRB1, DIRAS1, CPAP, SHROOM2, VSTM2A, DDX23, HSPA4L, ABCC5, KDM2B, HS6ST1, C17orf75, SH3RF2, CNNM1, PLCB4, PIP4P2, RXRB, NF2, ATG4D, GPR158, ZNF540, RRS1, PPM1A, H1-0, KNG1, MGARP, DNM3, STX19, RNF26, PLAGL1, RELL2, TIFA, SETD7, MAP3K13, DENND4B, RND2, TRIM52, TRMT61B, USP28, SORL1, PPP1R3F, CSDC2, PLCXD1, PAG1, LRRC20, PPIL3, SMOC2, AGPAT3, MICAL2, TRABD, DENND6A, PKNOX2, SLC16A7, SOCS5, DEXI, NDUFA10, SLC29A1, EML2, NEIL1, RPGR, DUSP1, GPAT3, EEPD1, ZSCAN26, SHD, USF2, STARD10, DACT2, HSPB2, CTNNAL1, RAB37, DNAJC4, JAKMIP2, FBXO33, ACVR1C, ATG16L1, GNRH1, SORT1, ABCA6, CPSF1, FAM217B, ECSIT, NR2C1, NIPAL2, IRS1, MADCAM1, AGO1, NSUN5, ARL4C, DCPS, SMCO4, CPLX1, MKX, CAMKK1, CCDC47, WASHC1, GLIPR1, KCNAB3, RHOBTB2, WASHC4, SKIDA1, SLC25A25, ETS1, RHOBTB1, OSBPL2, TNFAIP1, FRMD5, SYT2, SHMT1, IQSEC1, KCNS3, ATP1A3, SIPA1L2, GK, BICDL2, RASD2, DIPK2A, HMGB2, GDPD1, LAT, CDC42EP3, TBCC, SLC25A37, FSTL1, FLRT2, CLK3, FAM78B, SLC9A1, ADGRA2, TOMM40L, HS3ST5, PTGDR2, BCL2L2, CEP97, FRAT1, CCR10, ZNF630, KDM7A, CTSC, PVALB, TTC39A, CACNG8, AIFM3, PPP3CA, BCL3, MICU3, BRSK1, SLTM, LEPROTL1, DENND1B, TBR1, VIPR2, MYLK2, MPC1, BEND6, TRIM7, SLC6A6, SPRING1, EML6, MKKS, TDRD7, GABRD, PKD1, LPCAT4, FAM89B, KLF9, NEFM, CABLES2, ILRUN, FAM131B, TAF12, SLC67A2, INPP5J, ABTB1, PDCL3, AMER1, CTSK, KBTBD4, MAX, FBLN7, KCNS1, DDX11, MRPL45, DDHD2, ADAM22, REPIN1, STN1, FASTKD5, EMX1, NFIC, LIN28B, MAGI3, ARIH2, CEP290, NMRK1, TLCD3B, SSX2IP, AAAS, MAD1L1, COASY, MIA3, CORO6, CAST, MRPL39, FBXO9, CACNA1A, C11orf68, LUZP1, TMEM86B, NTAQ1, DNASE1L2, SFI1, FNDC4, GAS2, COXFA4L2, RALY, BMAL1, ZNF223, STS, CLEC16A, ABCC1, PCNT, MPP1, RFPL2, TRMU, MXI1, KCNIP3, RILP, FLT3, ETV6, PAIP1, ABCB10, MTMR4, RORA, ZNF268, ONECUT2, CDKN2C, IFRD2, GSE1, DENND4C, ARID5B, ABTB3, SIPA1L3, ASTE1, HCN2, CITED2, VPS54, SPAG4, CELSR2, WDR81, COQ10A, CKMT1B, SIRT4, CAMK1D, GSTT1, NT5M, ZBED5, TAF4B, BRWD3, SLC7A8, LYSMD4, PURB, COL5A1, URM1, ESYT1, ASGR1, GATAD2A, ZNF385D, TCERG1, CDKL1, ADAMTS5, ADAM8, IGFALS, MAST4, THSD4, DNAAF2, STK35, PRR22, DGCR2, KCNT1, IRF2BP1, SLC38A11, CDS1, CADPS2, ABHD11, SPACA6, KIF5A, KCNJ3, DHX16, SLC5A6, VAV3, SYT3, HERPUD1, DNAJC16, ST8SIA5, IFT172, ZNF358, MTMR2, GATD3, CLN6, ANK1, MC1R, RSAD1, STX16, AUH, HAPLN4, ZNF232, PRMT7, IFNLR1, MITF, CEP152, RAB40C, OCEL1, CORO7, FKBP11, SANBR, MYO5C, C21orf58, FZD6, SENP7, GALT, TMEM38A, HR, PRB2, MOSPD1, HSPA1L, KCNH1, C2CD5, PJVK, RNLS, EXTL2, CDKN1B, KCNH6, RCAN2, KIF5C, TRMT10A, PLAGL2, P2RX6, LRRC59, SORBS3, NIF3L1, FAM43A, EHMT1, ZNF398, ANKRD2, YJU2B, HNRNPH1, CTIF, ARLN, SEMA7A, MOK, OGDHL, KCMF1, SETBP1, RPS6KA3, NEB, C9orf72, KCTD9, FNDC5, LAG3, TBC1D4, ZNF34, ZNF598, SCN4B, NKX6-3, POGLUT2, NOVA1, IER5L, ST6GALNAC1, PELI3, TADA2B, ZCCHC3, EMCN, ZNF366, SYCP2, KRABD3, DMKN, PFKFB2, CCSER1, ZNF692, GCC1, KREMEN1, ATP1A1, CNNM2, CABP1, CCDC39, NR1H2, NUB1, APBB3, MKRN2, MAGEL2, RTKN2, ATRNL1, SLC35C1, MAP3K6, KCNQ5, SLC22A23, ATXN2L, EPHX4, SLC19A2, CCDC184, PAXIP1, JADE1, NECAB3, FADS6, KITLG, EIF1AX, RNF144B, JAKMIP3, FANCI, RMDN2, PLXNA4, DLG5, MYO15A, RRM2B, FMN2, POSTN, LYPD5, HS3ST1, CLIP2, DHX35, ACTN4, ATP6V1E2, MRNIP, VILL
